Paper: PMC10987617
Gene lists read by software from the paper's tables and supplementary files (Rummagene). Names were converted to human gene symbols, whatever the organism studied; row order is not kept.

Column: 41598_2024_58280_MOESM11_ESM.docx-0-Factors
Genes (39): CD27, CD276, CD28, CD40, CD40LG, CD48, CD70, CD80, CD86, CXCL12, CXCR4, ENTPD1, HHLA2, ICOS, ICOSLG, IL2RA, IL6, IL6R, KLRC1, KLRK1, LTA, MICB, NT5E, PVR, RAET1E, STING1, TMIGD2, TNFRSF13B, TNFRSF13C, TNFRSF14, TNFRSF17, TNFRSF4, TNFRSF8, TNFSF13B, TNFSF14, TNFSF15, TNFSF4, ULBP1, VSIR

Column: 41598_2024_58280_MOESM12_ESM.docx-0-Factors
Genes (22): BTLA, CD160, CD244, CD274, CD96, CSF1R, CTLA4, HAVCR2, IL10, IL10RB, KDR, KIR2DL1, KIR2DL3, LAG3, LGALS9, NECTIN2, PDCD1, PDCD1LG2, TGFB1, TGFBR1, TIGIT, VTCN1

Column: 41598_2024_58280_MOESM13_ESM.docx-0-Factors
Genes (18): B2M, HLA-A, HLA-B, HLA-C, HLA-DMA, HLA-DMB, HLA-DOA, HLA-DOB, HLA-DPA1, HLA-DPB1, HLA-DQA1, HLA-DRA, HLA-DRB1, HLA-E, HLA-F, HLA-G, TAP1, TAP2
